Paper: PMC2757648
Gene lists read by software from the paper's tables and supplementary files (Rummagene). Names were converted to human gene symbols, whatever the organism studied; row order is not kept.

Column: v1.xml-Table_2-Unnamed_14
Genes (12): TNFRSF1A, IL2RA, HLA-DRB1, IL7R, IRF8, CXCR4, CD6, CLEC16A, HLA-B, MPHOSPH9, ZMIZ1, CD58
